Paper: PMC5940183
Source: Rummagene, which extracts columns of genes from supplementary tables. Genes are given as human symbols even where the study used another organism, and not in the table's order.

Column: pone.0197000.s001.docx-0-Target
Caption: Lightcycler 480 system (384-well plate format, Roche diagnostics). The primer sequences are available in **S1 Table**  RT-qPCR primer sequences.(DOCX)  Click here for additional data file
Genes (9): TSC22D3 RPL13A CCL5 YWHAZ TNFAIP3 FKBP5 HSPA1A ATP8A2 SDHA
